Gene lists read by software from the paper's tables and supplementary files (Rummagene). Names were converted to human gene symbols, whatever the organism studied; row order is not kept.

Genes (10): SRC, RELA, PPARG, TGFB1, MMP9, PTGS2, TLR4, SIRT1, STAT3, TNF
Column: medi-103-e38221.nxml-Table_2-Symbol

Genes (60): HTR3A, PTGS1, ALDH2, TRPV4, YY1, YY2, MC1R, XDH, PLA2G4A, REN, CASP1, TWF1, ADK, HDAC6, STAT3, MAPK14, GYS1, MAP3K7, TNF, SLC22A6, KRT84, SLC22A12, IRAK4, KRT83, VDR, NLRP3, MC3R, SLC6A3, ATF2, OPRM1, ABCG2, MMP9, P2RX7, SIRT1, MAOA, NCOA2, EPHA2, CTSB, TLR4, BRD4, SRC, SYK, ATIC, SLC10A2, MMP3, F2, MTNR1B, PIK3CG, MC5R, MMP2, MAPK1, CD83, MNX1, PPARG, TERT, NOS2, RELA, PTGS2, TGFB1, PNP
Column: medi-103-e38221-s001.xlsx-Sheet1-Si-Miao_decoction_and_GA

Genes (54): CASP1, MAPK1, MAPK14, SLC22A6, HDAC6, MMP2, PTGS1, PPARG, TRPV4, MAP3K7, NCOA2, VDR, SLC6A3, MMP9, PIK3CG, MMP3, SRC, NLRP3, IRAK4, P2RX7, MAOA, MAP2K1, SLC10A2, RELA, FABP1, NOS2, TNF, MC1R, TLR4, SIRT1, EPHA2, ADK, HTR3A, PNP, PTGS2, STAT3, ALDH2, REN, SLC22A12, MC3R, MTNR1B, MC5R, ATIC, OPRM1, CTSB, TERT, SYK, PLA2G4A, GYS1, F2, BRD4, XDH, ABCG2, TGFB1
Column: medi-103-e38221-s001.xlsx-Sheet1-Unnamed_6

Genes (53): ABCG2, PIK3CG, PPARG, F2, GYS1, MMP3, SLC22A12, HDAC6, SLC10A2, PTGS2, TNF, SIRT1, MC3R, MAOA, ADK, TRPV4, MC5R, MAPK1, OPRM1, SYK, NCOA2, SLC6A3, NOS2, REN, MAPK14, SLC22A6, MTNR1B, RELA, BRD4, ALDH2, MAP3K7, P2RX7, STAT3, PTGS1, PLA2G4A, XDH, CASP1, EPHA2, SRC, PNP, MMP2, NLRP3, TGFB1, FBP1, ATIC, MMP9, MC1R, CYP27B1, CTSB, TERT, TLR4, HTR3A, IRAK4
Column: medi-103-e38221-s001.xlsx-Sheet1-PPI_degree

Paper: PMC11142817
